Gene lists read by software from the paper's tables and supplementary files (Rummagene). Names were converted to human gene symbols, whatever the organism studied; row order is not kept.

Genes (1570): ANGPTL2, SEMA3A, BACH1, MAPK6, BAZ1A, OTX1, PAXIP1, VCPIP1, FIGNL2, MOB4, HNRNPLL, SPOCK1, USP6NL, NR1D2, WNK3, SRPX, NEDD4, BLTP1, SCYL3, SYBU, CSRP2, FRZB, COL3A1, MAP2K4, ZFYVE26, EPHA7, HECA, STRN4, NEFL, ZBTB4, THBS1, ZMYND11, MARCHF5, OTUD1, BZW1, MAP1A, UBQLN1, GNPDA2, MEOX2, PRKACB, PHF21A, CNOT6L, B4GALT6, CALM1, ATG5, PTPN2, CCDC178, HAS2, SPIN1, CAPRIN1, KIF1B, AEBP2, ICE1, ATP6V1A, ESR1, PLAGL1, DCP1A, NBEA, ABI1, FIGN, SGIP1, REST, DMTF1, TDG, CELF1, PPP3CB, SYT4, H3C13, OSBPL1A, NEK7, KIF13A, ACVR1B, SMC1A, ZNF652, WDR26, GARRE1, MAP3K4, MTMR4, USP32, DNER, PRDM8, RYBP, HMGCR, SS18, MAGI1, TCF12, RAP2A, PRICKLE1, EXOC5, STAC, HGF, TAGAP, ZFX, NUP54, MOSPD2, CBFB, HCFC2, ZDHHC17, GRM5, AKTIP, SRSF12, USP46, SLC2A14, CCSER2, TSHZ2, LPGAT1, PDE7B, CDK19, PHF20L1, KRIT1, MEX3C, POLR2D, AFF4, CERCAM, CASK, TNKS2, ZFYVE16, CHL1, HAPSTR1, EPAS1, TARDBP, TRIM44, MFAP3L, NFE2L1, FAM13C, HNRNPA2B1, PCDH19, ATP7A, DYNC1LI2, KBTBD8, RAD21, AMMECR1L, COL4A1, COL1A2, ARMC1, TMEM255A, GPR85, ZC3H12C, SH3PXD2A, ZNF609, PLEKHA3, STRIP1, SLC71A2, MKX, FAT3, MECOM, CNN3, FERMT2, SUSD6, LSM14B, SMIM3, PTPRM, GOLGA7, SGK1, VLDLR, MIPOL1, NFIA, PHLPP2, PAX3, HECTD1, ATF2, LRRC17, AMER1, DMD, MOB3B, ARHGAP29, PKD2, SCN9A, RSBN1L, CHST3, ATP6V0E1, LCOR, H2AC6, MAP3K2, NAA30, THRB, CRIM1, SLAIN1, SPEN, SNIP1, MAFB, UBE2D2, SRPK1, CLDN1, ALCAM, ZFR, RHOT1, RELN, USP47, PGAP4, FAP, SLC2A3, MRTFB, NR3C1, BTAF1, SCAMP1, FBXO33, SYTL4, PPP2R2A, REEP3, LUC7L2, PPARGC1B, EPB41L2, ITPR1, SLC44A1, ADNP, B3GNT2, SUZ12, PRSS12, ATXN1L, CACNB4, PDS5B, PALLD, KIF21A, ZFHX4, MBNL1, NREP, TRPS1, ABI3BP, UBE3B, G3BP2, ZC4H2, PCDH17, PUM2, H2BC21, ANKFY1, SLC30A5, GPCPD1, IRF2, CCN2, TM9SF3, RICTOR, KMT2C, ACVR2B, GATA3, FNIP1, H2BC17, ACVR1, NEK9, FIBIN, CSDE1, AGO3, ATXN7L3B, RC3H2, FAM133B, DIP2B, DUSP1, RECK, MSL1, ZRANB2, EMSY, OXSR1, JAK1, RBM25, LAMP5, COL5A2, STRN, RLIM, RBFOX2, H2BC9, KMT2A, HECTD4, HOOK1, TMEFF1, ADAM10, ZFP36L1, CERT1, SPSB4, H2AC15, RNF6, RSF1, PKIA, EPC2, SLC35D1, SEPTIN7, PLCL2, OSR1, PPM1B, FAM135A, DPY19L3, GAB1, ULK2, RAI2, MYO1F, FAF2, DCUN1D4, BMP6, ATL2, SNCAIP, FNDC3B, HPGD, IPO7, NUMB, UBE2B, STAG2, ARL8B, DCBLD2, IGF1, PAPOLG, VKORC1L1, RELCH, PDGFC, PUM1, NPAT, FAT4, CORO2B, HELZ, LRIG1, SCML2, SPRYD3, FBXL17, ATF1, RAB11FIP2, RTN4, TMEM87A, SOX11, PRTG, KCTD12, RAB11A, FRYL, DNAJB4, AP4E1, SYNCRIP, RGMB, TENT4B, PTPRD, RALA, ARID4B, CCT6A, CASD1, CREB5, PHAX, KLF13, TMF1, NCOA3, DIS3, PIKFYVE, VIM, EDC3, RAP1A, BACE1, LBH, TRIM23, ZBTB10, BHLHE41, SCN3A, SOX5, YTHDF3, ATP2C1, GNA13, ADAMTS9, SMARCC1, CDC42, HEY2, CNR1, CIC, GMCL1, RBM15, GPATCH8, SUCLA2, SMARCAD1, CIT, RBM5, CLASP2, AKAP9, PDE3B, FXR1, CLOCK, SPTY2D1, CHD1, DYNLL2, AKAP12, TCF7L1, CCDC82, CNOT4, MGA, B3GNT5, MED14, H3C12, YPEL4, KATNBL1, PIK3IP1, MORF4L1, DOK5, TMED5, RPS6KA3, RNF145, KMT5B, TENT2, EDA, PTEN, CDC25B, CPNE8, YWHAQ, AKT3, H3C7, WNK1, TSG101, YIPF5, ZNFX1, BIRC6, NCK2, KLF12, NAP1L3, ZNF217, LRP1B, PBX3, SHOC2, CTTNBP2, KPNA4, SDC1, RUFY2, ARL5B, FAM168A, CPEB3, USP48, TBC1D15, RAB10, ACVR2A, ZNF532, LRCH1, KLF9, WASL, CEP57, DYRK2, PCDH7, API5, IGDCC4, NFATC3, SRSF2, QKI, MAST4, XPO5, BTG3, STRN3, HSPA9, DNM3, SDE2, ZNF646, ADGRL2, UBLCP1, ATXN7, NLGN1, TRMT1L, SGPP1, E2F5, PELI1, PELI2, SRSF10, VPS4B, USP24, HAND2, CAND1, JAZF1, ATP2B2, GJA1, CCNJ, UHMK1, USP37, SULF1, HOXA7, ASAP1, ANKRD50, TRMT13, RRAGD, KLF3, FLRT2, UBQLN2, RB1, RNF38, USP12, HOXD8, USP44, EFCAB14, MFGE8, PURG, WWP1, E2F7, CDK6, WDR48, NOTCH2, GALNT15, BHLHE22, C5orf24, RNF11, BBX, GABPB1, PREX1, PRPF38B, DNAJB9, HS2ST1, IGF1R, VTI1B, INO80D, FOXN3, IDE, GSK3B, PSME4, ARIH1, SPRED1, LNPK, ENTPD5, TUBGCP3, ROCK2, PLPP3, ITFG1, GLCCI1, UBR5, FBXO21, LOX, PLXNA4, TSC22D2, CLCN3, NUP153, TMPO, TP63, PLEKHO2, CDC27, PTPN4, H2AC14, SRP72, SP1, PID1, NUP205, KAT6B, MEF2C, TTC21B, GSKIP, HIPK1, KMT2E, GNAI1, C6orf62, EBF1, ZBTB11, PPP4R2, ZBTB18, ASXL2, ZNF831, LUZP1, GKAP1, RGL1, PDIK1L, EIF4E, UBE2D3, MEX3A, ADAMTS7, LRRC1, LRP6, CHUK, CDCA8, MIDN, PLAU, NEGR1, STAU1, PPP1CB, EXO1, UBE2D1, SLC8A1, ZNF148, TMEM9B, PHF6, ATRX, SCAMP2, GMFB, PAXBP1, USP9X, EYA4, LARP4, CDYL, SPOPL, KAT6A, MFSD11, DNAJB14, ZSWIM6, KLHL28, PPP6R3, WASHC4, BCL2L11, MITF, SEC23A, DCAF12, CROT, OSBPL11, CDK13, SLC71A1, WIF1, SETD1B, SLC5A3, PJA2, SOCS5, KDM2A, WWTR1, SP4, NUP58, ANKRD44, MARK1, TIMP3, NFIB, GLS, LRCH2, NIPBL, HBP1, CPED1, SP2, SATB2, MYO1B, ELF2, NRK, TCF20, PURB, TAB3, ZSCAN29, SINHCAF, PDK4, PBRM1, TGFBR2, POLR3G, ENPP2, SLITRK4, KLF5, ZNF281, ABRAXAS2, PDS5A, PLEKHG7, ATP2A2, AFF2, UBE2W, GABPA, ITGB1, TMEM167A, GOLGA4, SLC9A9, RAP2B, ETF1, NCOA7, ZNF143, TNRC6A, ZNF423, AGO4, SIRT1, WDR47, PLCB1, SALL1, H3C10, MEGF10, PLPPR4, BNC2, FOXP1, PPP3R1, SRPK2, BACH2, PFN2, TRIM37, H2AC25, HEATR5A, ELK3, KDR, ZIC1, PDXDC1, RBM12, LYSMD3, MAP2, SAMD4A, TRIM2, MET, SEMA3D, CREM, ZNF318, BRMS1L, ITGB3, TMEM123, MTSS1, FAM120A, MSL2, IGF2BP3, OSBPL3, BTF3L4, UBXN4, MED13, CD69, ARNT, FGF7, H4C4, SCAI, LRIG3, CNEP1R1, ADGRA2, RAB14, P4HA2, LYST, DACH1, ZNF518A, VEGFD, PARD6B, PLXDC2, ASH1L, AGO1, CPD, IPO5, FOXF1, SLC6A1, BTBD10, CCNE2, MYLIP, SOS1, NUS1, HOXA9, PLAGL2, ARRDC3, HCN1, CPSF6, XPO1, WBP1L, CAPZA2, PAN3, FUBP3, WNT5A, TNKS, TMEM170B, PPP6C, TXNIP, MAP4K3, SYN2, BSN, NRP1, CTDSPL2, MMP11, SMCO4, FAT1, ATXN1, METAP1, CORO1C, GPN1, FRY, ACTR3, SETD5, ZFAND6, RB1CC1, SRPRA, DYRK1A, ADAMTS5, CASZ1, RBM24, EHBP1, LIMA1, H1-3, USP34, ASB14, TP53INP1, OXR1, ZBTB7A, HYCC2, ABLIM3, RNF111, SEMA6D, RASSF3, RAB30, STK11, USP14, DKK3, RBL1, IQSEC1, UBL3, SERBP1, BECN1, BCL11A, SOS2, SATB1, SMAD5, PTGFR, SOBP, CAV1, AHNAK, BAZ2B, ABHD17B, GAS1, CXCL10, AP1G1, FAM171A1, CDCA4, GAN, FNDC3A, COL5A1, ARHGEF18, CC2D1A, NR4A3, ZFPM2, URM1, TBL1XR1, HECW1, CREBRF, PTBP3, SLC25A24, TENM1, ERBB4, PCDH9, ANK2, LIN28B, NCOA1, TET1, G0S2, EIF4ENIF1, NFXL1, ZNF449, KLHL15, REV3L, WDR7, HACE1, CEP350, DDX3X, DAZAP2, DLX5, CBX1, YWHAG, SEL1L3, EBF3, RPS6KB1, NLK, PAPPA, FYCO1, SFPQ, NR5A2, TSC1, PHF20, H2AC7, OTUD4, FOXO1, PTP4A1, SCN2A, FOSL1, MINK1, RASSF2, ZEB2, RAB3GAP2, KIF5B, CPEB2, SLC9A6, CCNE1, PHAF1, VCL, ANKRD12, USP38, SEPTIN11, HTR2A, FAM91A1, RUNX1T1, SKIDA1, RNF138, E2F1, ROCK1, PIK3C2A, RAB8B, TMCC1, SETD2, KRAS, MLLT10, NAV3, LBR, STYX, CHSY3, FMR1, RAI14, REV1, YAP1, SNX13, PPP1R15B, VDAC2, TCF7L2, ATG14, COPS2, PHF3, CNIH1, MOSMO, LASP1, TWF1, LIMK1, C1GALT1, ZBTB1, CSTPP1, HMBOX1, RCAN2, CUL3, SETBP1, VEZF1, GRIA3, TSPAN2, PRKG1, WDR43, SNTB1, ZEB1, ATL3, COL11A1, CHEK1, PPP1R14C, GOLGA1, MIER1, MTF2, PRICKLE2, RIOK3, EIF4G2, RNF19A, GLUD2, THSD7B, RIC1, NDUFS1, TUT1, RNF157, NFAT5, TTC14, TXLNA, TGFB2, SH2D2A, PPP1R12A, HECTD2, PCBP2, HNRNPM, E2F3, GNPTAB, MED13L, CREBZF, UTRN, ANKRA2, FAM76B, CNN1, MTMR12, ZNF800, DHX15, AFF1, LRIG2, FBXW11, TOGARAM1, TAOK1, FBXO28, SCAF11, RCOR3, NUFIP2, KLF6, CYP7B1, MTF1, HNRNPH2, TACC1, WDFY3, FOXP2, COL14A1, PLAA, MIER2, IPO8, FASLG, ARPP19, ATXN7L1, NHLRC3, CNKSR2, SAR1B, RABGAP1, DHX29, DDX19A, NHS, USP25, ASPN, MEF2A, PDGFRA, ZNF420, TMEM161B, MAB21L1, KIF3B, SPOCK3, UHRF2, SFRP2, TET3, TMED2, DNAAF9, YIPF4, SYDE1, CAB39, RBL2, CNOT7, TRAPPC8, DLL1, ITGA11, ERBB3, EPS15, ADD3, TIMP2, CPNE2, ROBO1, TSHZ3, CDK17, TAF5, CCDC71L, ISM1, SOX6, FOXJ3, STOX2, CREB1, STAG1, SON, EEIG1, SGCD, UBR1, COP1, STK38L, FNBP4, NF1, DPP8, MAP4K5, USF3, CYB5R4, ELP1, REEP5, DCPH1, SAMD8, IRF2BPL, ZCCHC24, ARFGEF2, ITCH, PURA, RABEP1, NCBP3, TRA2B, PRKAR1A, CSNK1G3, ARHGEF12, SHTN1, CSRNP2, SYT11, DR1, DNAJC13, GPM6B, HIF1A, TXLNG, ANKRD52, ZNF644, LATS2, FAM43A, ATP11C, EFNB2, PRKAR2A, PTCH1, H3C2, PRR15, CALU, RUNX2, DOCK11, PPP2CA, DMXL1, ABL2, NRP2, RBM47, TOX, MAPK4, FLT1, RIF1, INTS2, MINDY2, AFF3, VCAN, EP300, LRP12, JARID2, RSBN1, FOXC1, MATR3, SOCS6, FRS2, SERINC3, MAPRE1, MAPK1, PEAK1, GNS, ZNF516, FBXO11, TJP1, TRIM33, CDV3, LARP1, SKIL, CDK12, SPAST, ZNF236, RGMA, ZFP91, GOLT1B, ZC3H12B, QSER1, BCL11B, CCDC88A, GTF2I, DOCK4, SNAP91, TBC1D9, CAMSAP2, PAIP2, MN1, ARHGAP21, MAP1B, COL6A3, APPL1, SLC39A10, WTAP, GIGYF2, CUL2, RBBP6, NAA15, NAB1, H2BC13, RPS6KA5, WEE1, MIB1, CGGBP1, BOD1L1, CDH11, ASXL1, ACSL4, VGLL4, UBE3C, INO80, CALD1, EPHA3, PPP1R2, H3C4, UBE2K, PPP2R5E, TAOK2, PAPOLA, BTBD7, HNRNPR, GPBP1, ABCD3, FEM1C, DENND1A, FGD4, R3HDM1, FNBP1L, WAC, TMEM47, MYB, INTS6, KCNJ2, SNX18, HIVEP2, FMNL2, EGR3, MAST3, CNOT6, NOVA1, TMEM25, VSNL1, HDAC9, COL4A4, ADAMTS6, H1-4, TLE4, VPS26A, CEP120, KIF23, TNFRSF1B, PPARGC1A, SCHIP1, USP53, RHOC, FRMD6, ZNF292, RAB5A, MAF, PRPF40A, CLIP1, CACNA2D1, CCND1, ADAMTS3, MPPED2, HERC3, ERBIN, GXYLT1, ARMC8, BICRAL, IREB2, SMNDC1, KDM6A, USP15, BEND6, KLF10, RAB35, NRG1, TUSC2, LHFPL6, MBLAC2, MARCHF6, SAP30L, PRDM1, PDE7A, ELOVL5, RREB1, CDCA7, RYR3, ATAD2, ARHGAP28, PAX6, ZBTB33, FOXA1, TET2, ARHGAP20, PRDM10, YPEL2, NEFM, PIM1, BRWD1, RIN2, AHR, SLC35F5, SPOP, STX12, TP53, LARP4B, TOR1A, NXPH1, SMURF2, WDR44, SNRK, PCMTD1, SDC2, SECISBP2L, FBXO45, LEMD3, UBXN2B, UNC5C, SKI, TLL1, ARSJ, NTRK2, IRS2, SLC1A3, GNB1, LSM14A, SH3D19, CREBBP, MBNL2, PCNP, SPTBN1, BEND4, RET, TRHDE, RFX7, LAMP2, HOXA3, NAPEPLD, ZFAND5, ANKRD13C, ZNF654, CD200R1, DEK, FUBP1, RACGAP1, SPTLC1, ADAMTS18, FBXL3, SNAP25, ITM2B, ARID2, MYH10, BMPR2, FSTL1, MARCHF8, FBXO8, DPYSL2, TOP1, HIPK3, TNRC6B, SYNJ1, C5orf15, PPM1D, ZRANB1, CHD9, CELF2, ATAD2B, CACNB2, TRPC3, CHD6, MAT2B, COL1A1, TRPC4AP, GTF2H1, DNMT3B, NPTN, FNDC4, CEP170, DIPK2A, WAPL, U2SURP, SREK1, ACTL6A, KDM3A, NUDT11, NAA50, ARK2N, SSH2, SMAD1, EDNRA, MPHOSPH9, PALB2, POGLUT2, EEA1, IKZF4, SP3, SIX4, MACIR, KCNC2, ARHGAP24, WIPF1, PXDN, RYK, DLC1, XRN1, H3C6, GPX7, RCOR1, PIP4P2, METAP2, RAPGEF2, EVI5, ZBTB34, DENND4A, TANC2, PPHLN1, CDC23, WDFY1, SLC7A14, RBM26, SLC4A7, NIPA1, ZBTB39, APC, RAP2C, KDM2B, ZFP36L2, SVEP1, NUP50, UBA6, AMPH, COL12A1, ATP2B1, HOXA10, RBM27, OGA, H3C14, RASA1, DENND4C, DIP2C, CCND2, ARHGAP5, RORA, TCF4, ARFGEF1, TJP2, SYNE1, IBSP, RAP1B, ARID4A, PPTC7, SIRAL1, LRP1, SPRY2, ANKIB1, TNFSF11, LMOD1, CDC14A, MBTD1, BICD2, RNF217, GPM6A, NCOA2, TEAD1, NDNF, KLHL20, KIF2A, SEC24D, HERC1, MAP4K4, FAM13B, CCDC6, SRGAP2, MASTL, GOLM2, PHIP, DDX46, NFYB, MEIS2, SYT1, VPS37A, TEX2, PDCD10, RAB7A, G2E3, MIER3, HP1BP3, CALCR, ACBD3, ACBD5, BAZ2A, LIN54, H2AC8, S100PBP, ANLN, GREM1, XPR1, SETD7, SIAH1, PAFAH1B2, AURKB, NCOA6, MAP3K14, ID1, SUCO, HEG1, TAOK3, STRBP, FRMD4A, NID2, SNAI2, UBN2, KANSL1, KTN1, ZBTB41, EGR1, SERPINE2, MAP3K12, LIMS1, PPM1A, DUSP6, AP3D1, GRK5, ZNF521, COL15A1, FBXO38, SUV39H1, ARID5B, DCUN1D3, ZNF326, SERP1, UGCG, FCHO2, TIA1, USP42, CRISPLD1, ETV1, ELAVL2, TBC1D19, GNAL, EED, SPRY1, KCNA1, ANKRD17, HOMER1, DICER1, NCKAP1, NTM, ZFAND3, CDC25A, DCUN1D1, ABCA1, GLI2, WDR20, MYBL1, RIMOC1, ZFHX3, FILIP1L, NPC1, AKAP11, CHAF1A, GALNT7, GATAD2B, BTLA, STK38, CPEB1, HSPA8, KLHL2, TNPO1, DOT1L, CMIP, SAMTOR, ZNF641, RBMS1, CASP8AP2, TPST1, DNAJC16, RSRC2, H2AC18, SBF2, KPNA3, DENND1B, BRWD3, IL6ST, SEPHS1, PLAG1, TMEM100, LMBR1L, H1-2, PHTF2, AZIN1, PAFAH1B1, RAB11FIP5, ESRP1, LCORL, MTDH, CAPN6, CLIP4, BPTF, NOL4, MEX3B, PRRX1, GALNT1, ZDHHC20, SEC24A, CCNT2, GNAO1, DDI2, PSEN1, ITGA5, MAP3K1, ARHGAP12, FBN1, H4C8, DOCK7, DCLK1, CEP55, SENP1, ETNK1, CSNK1G1, SLC38A2, AREL1, SCYL2, GIT2, PTPRG, NRIP1, PPP4R3B, ARFIP1, MAML1, BMI1, LRRC58, MAN2A1, SLMAP, PTPN14, ZNF367, DAB2, LARS1, FNIP2, CRK, SMARCA5, MAGI2, NAA25, UBE3A, H2BC15, IGF2BP2, CTR9, NRBF2, BICC1, TAF4, UBR3, H2AC17, PKN2, CPEB4, TRIP11, PIEZO2, ADAM19, CHD2, HDAC4, CTCF, ETS2, ID4, NEBL, ZHX1
Column: supp_gr.178194.114_Table_S12.xlsx-Reactome-Unnamed_3
Caption: Supplemental Material

Genes (207): TNPO1, RBM24, GPR156, RB1CC1, SLC71A1, DACH1, RSBN1L, WAPL, PPP6C, E2F1, GATAD2B, BCL11A, KLHL15, ZNF367, NFIB, CHEK1, CCNE1, SPOPL, CEP55, FEM1C, BTBD7, MIER3, TAB3, FBXO21, ADRB2, BBX, CREBRF, RBM12, QSER1, ANKRA2, WNK3, CHD6, SNIP1, DYNC1LI2, PCDH19, BZW1, BCL2L11, MINDY2, UBN2, ZDHHC17, ATAD2, CDV3, TOGARAM1, LYSMD3, DDN, AURKB, KIF23, CELF2, RBBP6, ZFP91, ARID4B, RETREG2, SLCO5A1, CERT1, FRS2, IKZF4, ZNF148, EMSY, AHNAK, EFCAB14, RCOR3, NOVA1, CREBL2, OXR1, LRIG1, ANKRD50, TBC1D9, CNOT6, ERBIN, CPEB3, CDK17, SYNJ1, DPP8, G3BP2, RBMS1, DICER1, CIT, BICRAL, SOX6, CTCF, NUFIP2, HECTD2, HP1BP3, ANLN, NPAT, MAP3K1, RSBN1, YPEL2, GABPB1, FOXJ3, RBL1, REEP1, RUNX2, CCDC88A, BAZ2A, SPIN1, ATL2, ZFYVE16, CCNE2, YTHDF3, CANX, AGO1, KPNA2, RACGAP1, GMFB, TCF4, MTF1, CPEB4, CHAF1A, ACTL6A, PPM1A, HBP1, MOSMO, KIF5B, ZFHX4, FNDC3A, IGF1R, CHIC1, USP25, INSYN2A, TARDBP, RAPGEF2, ROCK2, SALL1, CDC25A, DNAL1, SIRT1, CREB1, E2F2, DCUN1D1, HIPK3, SNTB2, SYNCRIP, ESRP1, SRSF10, NRP2, ELK3, CDCA7, SRSF2, RSRC2, MASTL, HOXD8, AFF4, PTEN, FGD4, IGF1, DYRK2, LCOR, SUZ12, HNRNPK, ANKIB1, PPP3R1, CCND1, TBL1XR1, CNOT6L, FMR1, ANKRD13C, PDIK1L, PLAG1, PRRX1, API5, BAZ2B, NUCKS1, OTUD4, IGF2BP3, C5orf24, SNRK, ABRAXAS2, ARID2, E2F7, AGO4, HAPSTR1, PRDM2, PURB, KLF3, CPEB2, E2F3, ATAD2B, NRIP1, SLC4A7, PHF6, ID1, RFX7, RGMA, LCORL, DDX3X, PTPRG, ERGIC1, BACH2, PPP2R5E, RASA1, POLQ, R3HDM1, SPRYD3, FUBP3, PAFAH1B1, DCLK1, NTN4, CHD9, KBTBD2, SUV39H1, WDFY3, SOWAHA, TUSC2, SMAD7, FNDC3B, GPATCH8
Column: supp_gr.178194.114_Table_S12.xlsx-SA-Unnamed_3
Caption: Supplemental Material

Genes (173): BHLHE41, CPSF6, ZBTB34, MTF1, SETD7, NBEA, CEP350, NF1, AEBP2, ZDHHC17, SAMTOR, FOXO1, KIF5B, FNDC3A, DDX3X, PPP1R12A, NOVA1, KPNA3, CDK17, CCDC88A, CAND1, CTDSPL2, NR3C1, HAPSTR1, RUNX2, QSER1, DYRK1A, SNRK, SNX13, NRP2, CREBRF, TM9SF3, PURB, DYRK2, KAT6A, ACVR1, AFF4, LYSMD3, NAV3, BAZ2A, QKI, BCL11A, AGO4, FUBP3, FNDC3B, BICRAL, FNIP1, BTAF1, RNF38, NPTN, CPEB2, CELF1, ZNF148, TOGARAM1, LRP6, DICER1, MEF2A, CPEB4, ZFPM2, SOX6, CAB39, SPOPL, FOXJ3, ARRDC3, TRIM2, DAB2, CNOT6L, SCN3A, NEK9, WNK3, ANKRD50, CREB1, BTBD7, HIPK3, TAB3, CCNT2, SMAD5, KLF9, MAGI1, SYNCRIP, ANKRD13C, SUZ12, TSC22D2, TCF4, TMEM161B, SLC38A2, NUFIP2, BRWD1, RAB10, PIK3C2A, MAML1, OTUD4, ARID5B, LCOR, MRTFB, ATRX, CPEB3, RAPGEF2, ZFHX4, PPP6C, ZFHX3, C5orf24, CDK19, ZFX, YTHDF3, RFX7, RBM12, RUNX1T1, ATAD2B, FOXP1, WDR47, CHD9, ATP2B1, CNOT6, BACH2, ID1, GABPB1, TP53INP1, ARFIP1, PAN3, E2F3, STAG2, TSHZ3, SOCS5, MTMR12, TBL1XR1, PTEN, GMFB, MEX3B, SRPK2, FRS2, KLHL15, TET3, VEZF1, SEMA6D, PAFAH1B1, KLF6, ZEB2, ELK3, ERBIN, CAMSAP2, TNPO1, RB1CC1, BNC2, CELF2, MITF, CHD6, SLC71A1, RYBP, ARID4B, HYCC2, FAM13B, PKN2, BBX, TGFBR2, NFIB, TCF12, CERT1, EPC2, PPM1B, ARID2, DIP2C, RSBN1, MAP3K1, FMR1, PPP2R5E, TRAPPC8, LCORL, PDIK1L, ANKIB1, MIER3, ARID4A, ATL2
Column: supp_gr.178194.114_Table_S12.xlsx-SIG-Unnamed_3
Caption: Supplemental Material

Genes (306): CAND1, WASL, LARP4, PDIK1L, NCOA3, FRS2, PHF6, CREBRF, RNF111, SMARCAD1, BBX, ACVR2B, DYRK1A, MAP3K1, RB1CC1, SAMD8, TOX, FOXP1, TANC2, LARP4B, BCL11A, PPM1A, RCOR1, CPSF6, SRPK2, CERT1, ID1, HECA, BAZ2B, PPP1R12A, SATB2, PURB, DOCK4, SP1, WWP1, ABCA1, CBFB, FAM133B, TEAD1, MEX3B, CPEB3, NPAT, ATL2, SPRED1, GABPB1, FOXN3, HAPSTR1, PPP2R5E, PIK3C2A, WTAP, NEK9, ZNF217, RAP2C, SEC24A, NUFIP2, ZDHHC17, KPNA4, PDS5A, SMAD1, CELF1, ATXN7, ZFHX3, CDYL, PCDH19, ATAD2B, NOVA1, HYCC2, ARID4B, ZEB2, ARIH1, ATP2B1, NEGR1, STAG2, SETD7, RBM27, FAM13B, RAPGEF2, TET2, RICTOR, BMPR2, PJA2, MRTFB, TCF4, SPOPL, ANKIB1, LCORL, RUNX1T1, FOXJ3, ANKRD50, SOS1, MECOM, TLE4, SCN3A, MBNL1, WNK3, RNF38, FUBP3, ARID4A, RORA, RBM12, CCNT2, EFCAB14, TAB3, BOD1L1, MED13, MTF1, KLF12, DIP2C, EEA1, INO80D, MEX3C, RPS6KB1, PTPN2, EBF1, ABI1, NRP2, CNKSR2, TSC22D2, ELK3, RBMS1, PKN2, TNRC6A, ATP2A2, TRAPPC8, HMBOX1, PTBP3, FOXP2, PHF20L1, MAST4, SEMA6D, SLC71A1, WDR47, PPP3R1, CDK17, DYNC1LI2, WNK1, BACH2, FAT4, PURA, PLEKHA3, RUNX2, GSK3B, RLIM, TBC1D9, ATXN1, NBEA, FBXW11, SOCS5, CNOT6, FMR1, USP25, SOCS6, PCDH7, ATXN1L, FRMD6, EMSY, NR3C1, LRCH1, PDS5B, FGD4, STRBP, ZFPM2, LCOR, CAPZA2, AFF4, PTEN, GMFB, MEF2A, FNDC3A, TBC1D15, MITF, ZNF148, TNPO1, CPEB4, HIVEP2, BTG3, MTF2, ZNF292, LARP1, UBR5, ERBIN, ARID5B, KAT6B, BCL2L11, PLAG1, ZNF367, FCHO2, KMT2C, MTMR12, NF1, AGO4, WEE1, FAM135A, KPNA3, SNRK, UBE2W, ELAVL2, C5orf24, ZFHX4, ZEB1, KLF6, PELI1, ARHGAP12, PPP6C, TSHZ3, PAFAH1B1, ZCCHC24, NCKAP1, SMAD5, CREB1, G3BP2, MAGI1, ADNP, QSER1, DOCK7, SUZ12, PIKFYVE, TOGARAM1, QKI, FOXO1, TET3, SYNCRIP, GLCCI1, EPC2, TGFBR2, KLF3, NEDD4, CAMSAP2, ROCK2, MIER3, RAB10, RYBP, RSBN1, WAPL, CPEB2, REV3L, ZBTB34, DDX3X, LRP12, YTHDF3, ATRX, TP53INP1, SP4, FAT3, BRWD1, KAT6A, MOSMO, EBF3, KLHL15, KIF5B, DCP1A, SP3, MEF2C, PALLD, CELF2, SIRT1, ZFX, CNOT6L, DCLK1, JAZF1, BTBD7, WDR44, KANSL1, GARRE1, ZNF800, FRYL, BTAF1, CEP170, KLF10, ETF1, OTUD4, SHOC2, PCNP, WDFY3, NAV3, CTDSPL2, PHTF2, MAB21L1, CAB39, RFX7, HECTD2, SCN2A, DYRK2, BICD2, ZNF236, FNDC3B, CHD9, AGO1, ANKRD13C, ASH1L, MAML1, UBL3, ANKRA2, ARID2, NFIB, BRWD3, VEZF1, RABEP1, BICRAL, SAMTOR, RAP1B, PPM1B, NAA15, PAN3, BNC2, TSHZ2
Column: supp_gr.178194.114_Table_S12.xlsx-Signalink-Unnamed_3
Caption: Supplemental Material

Genes (341): RBM27, GSK3B, EBF1, SNAP25, TMEM100, CDC25A, ANKRD13C, CHD6, ETV1, SATB1, ZNF197, G3BP2, NUFIP2, PCDH7, FOXJ3, CPEB3, DICER1, FEM1C, APBB3, SP1, RSBN1, RBM5, PPP1R12A, RAPGEF2, PLAGL1, PRR15, LYSMD3, EIF4G2, SRPK2, DYNC1LI2, KCTD3, TRIM2, CXXC5, TRIM37, TENT2, ATP7A, BBX, XRN1, HSPA8, KPNA4, RUNX3, ANKRD50, MN1, WTAP, PAFAH1B1, CSRNP3, GLUD2, NECAP1, WDR43, PPARGC1A, HOXD8, TGFBR1, MGA, TCF7L2, DCLK2, FBXW11, PLXNA2, SYNCRIP, KPNA3, FNDC3A, PPP1R14C, HYCC2, FBXO28, ZFPM2, FEM1B, UHMK1, EIF4B, PPM1A, TOX, SPTY2D1, ARMC8, MITF, SMAD5, ACVR1C, TET3, MAP3K1, PURB, ZNF148, MAP4K4, HDAC9, ANKIB1, LYST, KLF6, NOTCH2, MLLT10, HEATR5A, TAF4, NAV3, WDFY3, ARHGAP21, CHSY3, MYB, PLAG1, HIF1A, SOCS5, KAT6A, DCLK1, TWF1, SPOP, SPRY2, CPEB1, RABEP1, E2F1, AFF4, ARID5B, BACH2, SIRT1, CDC27, GIT2, CREB1, INSYN2A, MIB1, BTG3, EP300, PDE12, SLAIN1, DMD, ZNF292, CREBRF, CCDC88A, BNC2, BCL2L2, CPEB4, BIRC6, GABPB1, SCN3A, VAV3, BAZ2A, FCHO2, BICRAL, NR3C1, FRS2, TRPC3, BCL2L11, PLCB1, ATXN1L, CUL3, NCOA1, ARID4A, BOD1L1, FAT3, TCF4, COP1, ELOVL4, EFNB2, RBL2, DDX5, LIMA1, ITGA5, BCL11A, CDK19, ZEB1, CTDSPL2, ZFYVE26, CDK17, DIPK2A, SVEP1, TSHZ2, CEP170, CXCL12, DDX3X, NFIB, USP32, CCNT2, SEC24A, PPP2R5E, INO80D, PURA, MAT2B, SPOPL, CREB5, ZFP36L2, MPPED2, MECOM, COG2, FAM168A, FUBP3, MYBPC1, MTX3, FOXP2, SERBP1, YTHDF3, ZFX, CTCF, FNDC3B, PDK4, HIVEP1, AGO1, TAF5, TRAPPC8, PLEKHF2, ZBTB34, EPHA4, ZBTB4, SEMA6D, EXOC5, TJP1, HIPK1, ST6GALNAC3, ACVR1, PIP4K2C, EBF3, CNOT6, SP4, BRWD1, NFE2L2, DNAAF9, KLHL15, JAZF1, PTEN, MEX3B, PIEZO2, EPC2, SREK1, ARHGAP20, ZNF800, NF1, ADGRL2, PIK3C2A, NCOA3, KAT6B, FOXO1, TSHZ3, WWP1, PDIK1L, ZFHX4, CAPN6, RECK, ERBIN, RNF145, KIF5B, MTF1, TBC1D9, CCDC6, BMP6, PPM1B, ID1, SNRK, SOS1, KDM3A, HNRNPH3, CHD9, CPEB2, FOXP1, NAB1, GCC2, PRR14L, HOXA9, MOSMO, PDS5B, SYNJ1, TGFBR2, ATXN1, UBE2D3, RAB23, TLE4, LCOR, FOXC1, ELK3, ZFHX3, QKI, MAP2K4, HECTD2, PDE3A, VCAN, ITPRID2, TANC2, PIK3R1, MBNL1, KMT2C, CRIM1, RNF38, SGPP1, GMFB, TPM2, ZEB2, ARID4B, SAMD8, RNF111, NBEA, PNRC1, TNPO1, MIER3, USP46, SALL1, MET, CELF1, FRMD4A, SRSF12, USP8, DOCK4, NOVA1, PLCL2, CLASP2, STARD13, PPM1G, IGF2BP2, PPP6C, LHFPL2, ATXN7L1, LCORL, BCL11B, RYBP, PRPF40A, API5, USP53, SCAF11, LRCH1, KDR, E2F3, LY75, LIN54, ENPP2, FMR1, FERMT2, HIVEP2, XPR1, TENM1, C5orf24, PAN3, LRCH2, CNOT6L, KCNH8, LIMD1, PELI1, SLC39A6, UBE2K, SEPHS1, OTUD4, SATB2, TOGARAM1, LARP4, USP47, CELF2, ATL2, SLC71A1, SMARCC1, GSKIP, DYRK2, GALNT7, TM9SF3
Column: supp_gr.178194.114_Table_S12.xlsx-SMPDB-Unnamed_3
Caption: Supplemental Material

Genes (255): CPSF6, MIER3, FAM120A, CAB39, BACH2, RABEP1, HAPSTR1, AGO1, CUL3, PDIK1L, ATL2, NAV3, SS18L1, PURA, ERBIN, ZEB2, UBL3, HBP1, ZFHX3, WNK3, MITF, SIRT1, CCDC88A, ANKIB1, TGFBR2, CTTNBP2, BAZ2B, SEMA6D, AGO4, OTUD4, CPEB3, FMR1, PLAG1, LYSMD3, RNF38, PPARGC1A, TBL1XR1, PRPF40A, DIP2C, MRTFB, ZNF292, DDX3X, TNPO1, CDK17, TOGARAM1, MTM1, CCNT2, ZEB1, E2F3, TET3, PRDM1, CEP57, ATRX, PDS5B, JAZF1, ASH1L, CREB1, C5orf24, SUZ12, TSHZ3, EPS15, CHD6, MAP3K1, UBE2D3, SLC9A6, GSK3B, PURB, SP1, ARID4B, ZBTB34, RAB10, SYNCRIP, SPOPL, SLC38A2, ACVR2B, CHD9, SCN3A, NFIB, RAPGEF2, RYBP, BICRAL, ZFX, NEK9, ZFHX4, MAGI1, IGF2BP3, PAFAH1B1, CNOT6, ID1, KAT6A, SOS1, RBMS1, CELF1, TMEFF1, SP4, GMFB, SPEN, KPNA3, SPRED1, SEC24A, TACC1, FOXO1, SAMTOR, FERMT2, PTPRG, PTEN, TAB3, RLIM, FRYL, SMAD5, RUNX1T1, FNDC3B, FNDC3A, YTHDF3, HIPK3, FILIP1L, KMT2A, MBNL1, CDH11, BBX, LCOR, ARFIP1, DYNC1LI2, BCL2L11, SNX13, PAN3, RORA, NR5A2, BRWD1, SEC23A, MTMR12, DCP1A, DICER1, MED13, CAND1, ANKRD50, ATXN7, RB1CC1, AZIN1, PTPN2, CTDSPL2, NOVA1, QSER1, DYRK2, ANKRD13C, MTF1, GJA1, ADAM10, DYRK1A, RUNX2, RBM27, OSBPL11, MOSMO, ZDHHC17, RSBN1, RICTOR, HIPK1, MAML1, WDR47, FEM1C, NAA15, CELF2, ARID4A, QKI, DOCK4, TRAPPC8, BRWD3, FRS2, SYNJ1, TLE4, GATAD2B, PPP2R5E, KMT2C, MEX3C, MSL2, ACVR1, ELK3, KIF5B, API5, SNRK, SOCS6, ZFPM2, NUFIP2, ARID2, BIRC6, SETD7, ARID5B, EPC2, GABPB1, BCL11A, RPS6KB1, ANKRA2, ATP2B1, KLF9, STRN3, KPNA4, FBXL17, USP25, DCUN1D3, ATXN1, RFX7, CEP350, BPTF, G3BP2, ASAP1, CPEB4, BTAF1, SATB2, NBEA, MINDY2, KLHL28, BTBD7, REV3L, NF1, DDX46, NOTCH2, WDFY3, STAG2, FOXJ3, ROCK2, RAB14, CREBRF, ELAVL2, KLHL15, HECA, NRP2, FAT4, LCORL, SLC71A1, PPP6C, RBM12, PHF20L1, BNC2, CNOT6L, HECTD4, SOCS5, ZNF800, WBP11, TSHZ2, FUBP3, SRPK2, RYR3, ZNF148, MEF2A, AFF4, BAZ2A, CCND2, PPM1B, ZNF654, ZBTB4, PIK3C2A, CPEB2, TCF4, ATP2A2, FOXP1
Column: supp_gr.178194.114_Table_S12.xlsx-STKE-Unnamed_3
Caption: Supplemental Material

Genes (58): PTEN, PPP2R5E, BCL11A, RFX7, MIER3, C5orf24, ATXN7, KPNA3, CREBRF, CHD9, FRS2, TNPO1, WDR47, ELK3, TCF4, ARID2, WNK1, DDX3X, ZNF148, SYNCRIP, ANKRD50, RPS6KB1, CPSF6, RYBP, NUFIP2, CDK17, CPEB4, MOSMO, LCOR, CCNT2, ZNF217, ATXN1, MACIR, CPEB3, ZFHX4, KAT6B, UBE2D3, SP4, PPM1B, KMT2C, MAGI1, FMR1, ZEB1, CNOT6L, GMFB, ZFX, OTUD4, LCORL, BBX, TOGARAM1, CPEB2, NBEA, BACH2, YTHDF3, SEMA6D, ZFPM2, HECTD2, ID1
Column: supp_gr.178194.114_Table_S12.xlsx-SuperArray-Unnamed_3
Caption: Supplemental Material

Paper: PMC4315299 (part 4 of 9)
